Gene lists read by software from the paper's tables and supplementary files (Rummagene). Names were converted to human gene symbols, whatever the organism studied; row order is not kept.

Genes (28): ADAR, ADARB1, ALKBH5, DKC1, FTO, METTL3, NAT10, NOP10, NOP2, NSUN2, NSUN3, NSUN6, NSUN7, PUS1, PUS3, PUS7, RBM15, RPUSD2, RRP8, TRDMT1, TRMT10C, TRMT61A, VIRMA, WDR4, WTAP, YTHDC1, YTHDF1, YTHDF2
Column: ijms-22-09127.nxml--Host_Factor
Caption: on host factors that generate inosine modification, using published transcriptome data from six experiments (**Table 1**)  Relationship between viral infection and host factors for RNA modificationStudies Reporting UpregulationADARADARB1RRP8TRMT10CTRMT61ATRMT6, TRMT61BALKBH1, ALKBH3DKC1NOP10PUS1PUS3PUS7RPUSD2GAR1, NHP2, PUS10, TRUB1NAT10WDR4BUD23, METTL1METTL3RBM15VIRMAWTAPMETTL14, ZC3H13YTHDC1YTHDF1YTHDF2ALKBH5FTONOP2NSUN2NSUN3NSUN6NSUN7TRDMT1NSUN4, NSUN5

Paper: PMC8431438
